Paper: PMC11973979
Source: Rummagene, which extracts columns of genes from supplementary tables. Genes are given as human symbols even where the study used another organism, and not in the table's order.

Column: NIHMS2061477-supplement-3.xlsx-Sheet_1-gene
Genes (244): A2M, ACTA2, ACTG2, ADAMDEC1, ADGRB3, ADGRL3, ADIRF, AGR2, AIF1, ALDOB, ALDOC, ANK3, ANPEP, ANXA1, APOA1, APOA4, APOC3, APOE, AREG, ARHGAP24, BACH2, BANK1, BATF, BEST4, C1QA, C1QB, C1QC, CA7, CALD1, CCL11, CCL20, CCL3, CCL3L1, CCL4, CCL4L2, CCL5, CCR7, CCSER1, CD2, CD37, CD3D, CD3E, CD7, CD74, CD83, CD8A, CD8B, CERS6, CFD, CLCA1, CLU, COL1A1, COL1A2, COL3A1, COL6A2, COXFA4L3, CPA3, CPVL, CROCC, CRYAB, CST3, CST7, CTLA4, CTSW, CXCL14, CXCL2, CXCL8, CXCR4, DEFA5, DEFA6, DMBT1, DNASE1L3, DUSP1, DUSP2, EDIL3, EGR1, ELF3, FABP1, FABP5, FABP6, FCGBP, FOS, FOSB, FSCN1, FTH1, FTL, FYB1, FYN, GADD45B, GAPDH, GATA2, GIMAP4, GIMAP5, GIMAP7, GNLY, GSTP1, GUCA2A, GUCA2B, GZMA, GZMK, H4C3, HDC, HLA-DPA1, HLA-DPB1, HLA-DQA1, HLA-DRA, HLA-DRB1, HLA-DRB5, HMGB2, HMGN2, HPGD, HPGDS, HSPA1A, HSPA1B, HSPB1, HSPG2, ICOS, ID2, IDO1, IER2, IER3, IFI30, IFITM1, IFITM3, IFNG, IGFBP5, IGFBP7, IL1B, IL32, IL4I1, IL7R, IRAG2, ITLN2, ITPR2, JCHAIN, JUN, JUNB, KIT, KLF2, KLRB1, KRT18, KRT20, KRT8, LAMP3, LAT, LDHB, LGALS4, LPP, LTB, LUM, LY9, LYZ, MALRD1, MARCKSL1, MEF2B, MGP, MKI67, MS4A1, MT1G, MT1H, MT2A, MUC2, MYADM, MYH11, MYL9, MZB1, NKG7, NRXN1, OLFM4, PDE4D, PHGR1, PIGR, PLA2G2A, PLAUR, PLCG2, PLVAP, PRAP1, PRKG1, PRPSAP2, PRSS2, PTGDS, RARRES2, RBP2, REG1A, REG1B, REG3A, REG4, RGCC, RGS13, RGS5, RORA, RRM2, S100A4, S100A6, S100A8, S100A9, SH2D6, SLC12A2, SLC24A3, SLC2A3, SOD2, SOD3, SPARC, SPARCL1, SPINK1, SPINK4, SPOCK2, SPP1, SPRY1, SQSTM1, SRGN, SSR4, STMN1, TAGLN, TBC1D4, TCF7, TCL1A, TEX14, TFF3, TIGIT, TIMP1, TNF, TNFAIP2, TNFAIP3, TNFRSF4, TNFSF9, TPM1, TPM2, TPSAB1, TPSB2, TPSD1, TRPM5, TUBA1B, TUBB, TXN, TYMS, TYROBP, VPREB3, VWF, XCL1, XCL2, XKR4, ZFP36L1, ZFP36L2
